Paper: PMC8335676
Gene lists read by software from the paper's tables and supplementary files (Rummagene). Names were converted to human gene symbols, whatever the organism studied; row order is not kept.

Column: JCMM-25-7575-s001.docx-0-GENES
Caption: Detailed materials and methods are provided in the Appendix **S1**  Appendix S1  Click here for additional data file
Genes (11): KRT5, FOXJ1, SOX2, SPDEF, DNAAF5, SOX9, GAPDH, MCIDAS, SCGB1A1, MUC5B, MUC5AC
